Paper: PMC4468146
Source: Rummagene, which extracts columns of genes from supplementary tables. Genes are given as human symbols even where the study used another organism, and not in the table's order.

Column: pone.0129226.s002.docx-0-Gene_name
Caption: complete list of the identified GCGR interactors and their function can be found in **S2 Table**  GCGR interactors identified from the AP/MS screen.(DOCX)  Click here for additional data file
Genes (32): ADSS2, APH1A, ARF1, ATP1A1, ATP1B3, ATP2A2, ATP2B1, ATXN10, CAV1, GAA, GALK1, GNAI2, GNB2, LDLR, MAT2A, MMP14, NCSTN, NDRG1, PGRMC1, RAB18, RAB34, S100A4, S100A6, SPTLC2, TFRC, TMED10, TMED2, VAPB, VDAC1, YWHAB, YWHAE, YWHAQ
